Paper: PMC10243915 (part 9 of 17)
Source: Rummagene, which extracts columns of genes from supplementary tables. Genes are given as human symbols even where the study used another organism, and not in the table's order.

Column: uxad037_suppl_supplementary_table_s1b-table_s3b.pdf-447-NRG2
Caption: response to symbionts, defense response to viruses, and transcription coregulator activity (Fig. 1C–F and **Supplementary Table S2**)  Click here for additional data file
Genes (26): PDZD7, KCND2, SACK1E, C11orf97, TAL1, ATP6V1G3, RAPSN, OMD, DCC, PCSK1N, ADH7, PEG10, USP49, APBA1, IRF4, ZMYM4, AOX1, SLC25A2, GFI1, WDR88, OPTC, SPINK1, LIM2, CACNA1C, KRTAP19-3, IRS1

Column: uxad037_suppl_supplementary_table_s1b-table_s3b.pdf-448-KCNA4
Caption: response to symbionts, defense response to viruses, and transcription coregulator activity (Fig. 1C–F and **Supplementary Table S2**)  Click here for additional data file
Genes (27): G6PC1, SPATA16, PRRG2, PLA2G3, CTSZ, CSHL1, RUBCN, SIRPD, PRKAR1A, OXGR1, ITPRID1, GDE1, ZNF483, SCAND3, MS4A12, EXOC3L1, APELA, NPHP3, SMAD2, GPSM2, VEZF1, RD3, KCND1, WDR64, ZNF578, CLCN2, RTL3

Column: uxad037_suppl_supplementary_table_s1b-table_s3b.pdf-449-FJX1
Caption: response to symbionts, defense response to viruses, and transcription coregulator activity (Fig. 1C–F and **Supplementary Table S2**)  Click here for additional data file
Genes (22): SLC25A10, ST3GAL4, C14orf132, TMEM100, RFTN1, HHLA2, USP51, SMIM5, DSCAML1, HNRNPA2B1, IL19, LRRC71, MZB1, FAM181A, AKAP3, RFPL1, CGAS, STAP2, CLPS, OSCAR, FGF8, SLC18A1

Column: uxad037_suppl_supplementary_table_s1b-table_s3b.pdf-450-LOC101928767
Caption: response to symbionts, defense response to viruses, and transcription coregulator activity (Fig. 1C–F and **Supplementary Table S2**)  Click here for additional data file
Genes (33): CRYBB3, IER2, EDARADD, GPSM1, FANCE, GKAP1, MCU, METTL22, WFDC10B, DPPA2, KCNK1, ISL1, FAM162B, DHRS11, PON3, RORB, MBTPS1, TRIM54, SERPINA6, CFAP161, CCT6A, AMFR, P2RY4, MR1, DAPK3, PPP1R12B, CFHR5, IQCF6, NOTCH3, SH2D5, SSX1, CNTN5, DRC10

Column: uxad037_suppl_supplementary_table_s1b-table_s3b.pdf-451-CCNF
Caption: response to symbionts, defense response to viruses, and transcription coregulator activity (Fig. 1C–F and **Supplementary Table S2**)  Click here for additional data file
Genes (33): ADH1A, MYOT, CEACAM4, HOXB9, VEGFC, ZNF440, DSG4, LRIG1, PCDHB3, CMKLR1, CDSN, CC2D2B, BTBD2, MRPL38, DUSP19, TYW5, CRNN, OCRL, KCNQ3, PLEKHG4, ZNF414, TTLL5, EIF5A, PDHA2, GSG1L, FRMPD3, PCBP4, NBEA, NEMP2, ERBB4, CDIN1, TMEM44, PAQR6

Column: uxad037_suppl_supplementary_table_s1b-table_s3b.pdf-452-TMEM40
Caption: response to symbionts, defense response to viruses, and transcription coregulator activity (Fig. 1C–F and **Supplementary Table S2**)  Click here for additional data file
Genes (24): B3GALT2, CCL17, SIRT7, GNGT1, NPFFR2, CCDC83, RGS12, PPP1R1A, CCNO, TRIM3, SACK1F, CXCL5, AKIRIN1, CACNG7, HSD17B3, GNG11, DCHS2, TRIB1, ST8SIA5, CCL7, ESD, NXN, RADIL, SLC44A4

Column: uxad037_suppl_supplementary_table_s1b-table_s3b.pdf-453-KLHL1
Caption: response to symbionts, defense response to viruses, and transcription coregulator activity (Fig. 1C–F and **Supplementary Table S2**)  Click here for additional data file
Genes (26): IGLON5, POLD4, TMEM178A, ZNF678, TRIP12, NHLH2, SYT2, ALG8, LMO1, GATA6, KIF5B, ZBED11, LUM, TEX55, CNNM2, KHDC1, GPC4, PRSS50, EI24, TMEM129, ATOH7, KIF24, FCGR2C, VEPH1, UGT3A1, OTP

Column: uxad037_suppl_supplementary_table_s1b-table_s3b.pdf-454-SHANK1
Caption: response to symbionts, defense response to viruses, and transcription coregulator activity (Fig. 1C–F and **Supplementary Table S2**)  Click here for additional data file
Genes (28): RAB9B, ADCK5, INTU, CADM4, TM4SF4, PHKA1, POTEM, RAB7A, SRR, PDXK, CDC45, TCF7L1, VASN, UBQLN2, GM2A, LGALS4, ING5, SLC6A9, MAOA, BPIFA1, TMPRSS12, ZNF436, FGFR4, MYH10, SIAH3, PRDM16, GTF2IRD2B, CARD18

Column: uxad037_suppl_supplementary_table_s1b-table_s3b.pdf-455-BEST3
Caption: response to symbionts, defense response to viruses, and transcription coregulator activity (Fig. 1C–F and **Supplementary Table S2**)  Click here for additional data file
Genes (32): TSPO2, ZNF688, ABCA8, SLC16A9, VANGL1, TEX19, MSRB1, GRTP1, TAS2R39, IFNA2, SLC10A4, CYP3A5, OR3A3, ZNF565, ACAA1, NR0B1, UGT2B4, SHISA6, TMC4, MTSS2, NRDE2, PRSS16, LCTL, IL18BP, TMEM132B, KBTBD7, TSPYL1, CEP72, SLC25A19, ZNF365, SYCE3, AHSA1

Column: uxad037_suppl_supplementary_table_s1b-table_s3b.pdf-456-PRO2214
Caption: response to symbionts, defense response to viruses, and transcription coregulator activity (Fig. 1C–F and **Supplementary Table S2**)  Click here for additional data file
Genes (32): PURA, METRN, TIMM17B, HRH1, KIR2DS5, DAND5, SYNC, HS3ST3A1, LTB, KCTD12, EIF3A, TFDP1, TANC1, IGK, RILPL2, UXT, SAMD3, OR2F1, ZNF70, PGAM5, SH3BP5L, TRPM4, ATP5MC1, PCDHGB5, SPATA25, SLC37A1, SHD, SHE, NME4, VIPAS39, S1PR3, TNFRSF11A

Column: uxad037_suppl_supplementary_table_s1b-table_s3b.pdf-457-MED17
Caption: response to symbionts, defense response to viruses, and transcription coregulator activity (Fig. 1C–F and **Supplementary Table S2**)  Click here for additional data file
Genes (32): ADRA1A, CPSF2, CFD, C10orf53, SUSD3, VAPA, OTUB2, PTPRA, OSBPL3, CAST, MAMDC2, OTUD1, BTNL2, FFAR4, COL8A1, FNDC1, FAM220A, MYO3B, FGD2, ALG1, TMEM171, AURKC, DLST, RNF13, MVB12A, RHOXF1, CIMAP3, CNTF, BTG4, CTSE, ZW10, FIGLA

Column: uxad037_suppl_supplementary_table_s1b-table_s3b.pdf-458-CFAP46
Caption: response to symbionts, defense response to viruses, and transcription coregulator activity (Fig. 1C–F and **Supplementary Table S2**)  Click here for additional data file
Genes (29): SSTR5, ESRRG, CRTAM, LGMN, RXYLT1, PRICKLE3, GAL3ST3, SPATA31C2, BEAN1, PRKN, CHGB, CBX1, UCKL1, SLC4A5, TGM2, KRTAP3-2, CXorf58, COXFA4L2, EIF6, MAS1L, PALM2AKAP2, TMEM221, TSPYL4, AFF3, P4HA3, B3GALT5, YPEL1, MPV17, OR5L2

Column: uxad037_suppl_supplementary_table_s1b-table_s3b.pdf-459-CXorf67
Caption: response to symbionts, defense response to viruses, and transcription coregulator activity (Fig. 1C–F and **Supplementary Table S2**)  Click here for additional data file
Genes (30): ERVFRD-1, RPH3AL, GABARAPL1, SIK1, RUNDC3A, ZFP57, C5orf63, MEIS2, CYB5R2, NLRP3, ZNF626, MDN1, SHPK, ALPK2, SYCE2, FOXR1, TXN2, H2BC14, FARS2, PALD1, PCSK9, GDF10, HOATZ, CFAP263, IL12RB1, BCL7A, LDHC, CD177, CENPT, UGT8

Column: uxad037_suppl_supplementary_table_s1b-table_s3b.pdf-460-KIAA0226L
Caption: response to symbionts, defense response to viruses, and transcription coregulator activity (Fig. 1C–F and **Supplementary Table S2**)  Click here for additional data file
Genes (33): IL7R, AWAT1, RAB11FIP5, PDSS1, RHD, HSPA4, TUSC2, BRCA1, TNFAIP1, CDH17, SPMAP2, ABT1, TM4SF20, RAP1GDS1, ARHGAP11A, HEPH, CD207, THAP8, PNISR, DTHD1, CYP2U1, SHBG, CCDC141, GPR141, LRRK1, POU5F2, MGST1, HOXA5, TIAM2, ELOVL4, EMP3, NPTN, TTC17

Column: uxad037_suppl_supplementary_table_s1b-table_s3b.pdf-461-NPHP4
Caption: response to symbionts, defense response to viruses, and transcription coregulator activity (Fig. 1C–F and **Supplementary Table S2**)  Click here for additional data file
Genes (29): SPATS1, ANK2, CCDC80, ADCY2, SPATA31F1, RBM47, HTR3C, RPS6, CDH19, PRMT8, MAN2A1, CDK18, TMEM235, L3MBTL4, UBE2C, UTP3, CALU, SYN2, PRAMEF10, ANKEF1, LCN8, OR51B6, C20orf173, SCN8A, SYCP3, PCDHGA10, PRSS12, NDNF, MATN1

Column: uxad037_suppl_supplementary_table_s1b-table_s3b.pdf-462-TREML5P
Caption: response to symbionts, defense response to viruses, and transcription coregulator activity (Fig. 1C–F and **Supplementary Table S2**)  Click here for additional data file
Genes (29): PPM1N, PDE2A, KCNJ16, CCR5, ANKRD45, TFR2, CBS, GPHRB, CEACAM3, PRM3, TAGLN3, RASSF4, ETV2, GALNT11, CST9L, ZNF157, CHD6, WRNIP1, GLRX5, LRRC7, NNMT, PMP2, TENT5D, PTPRR, OR2C3, HAO2, ZNF506, C17orf78, KIF20B

Column: uxad037_suppl_supplementary_table_s1b-table_s3b.pdf-463-RAG1
Caption: response to symbionts, defense response to viruses, and transcription coregulator activity (Fig. 1C–F and **Supplementary Table S2**)  Click here for additional data file
Genes (30): SYNE3, TGM1, EFCAB12, PRM2, FYCO1, ROBO4, CFAP69, ZSCAN23, KANK4, LOXL3, TAF1, KRTCAP2, PSMC3, PELO, PHKB, SERTAD1, BLID, KTN1, AURKB, BHMT2, DIO2, MIA2, S100A7, CNN3, CDCA5, SARAF, GUCA1C, COL19A1, ANKRD30A, LRRC17

Column: uxad037_suppl_supplementary_table_s1b-table_s3b.pdf-464-HOXA-AS3
Caption: response to symbionts, defense response to viruses, and transcription coregulator activity (Fig. 1C–F and **Supplementary Table S2**)  Click here for additional data file
Genes (30): NYAP1, DLX3, AMOTL2, SERPINB12, EEF1A1, CAVIN4, PTTG1IP, DYRK1A, CCDC61, EGLN1, MYOZ1, BEST2, PREX2, APOBEC1, PGAM1, CSTF3, GALNT1, BTN1A1, BEGAIN, FGFBP1, COX20, OTOGL, ANKRD60, GPR62, SPINT3, CRB2, KIAA1671, KCNIP4, CHCHD4, LDAH

Column: uxad037_suppl_supplementary_table_s1b-table_s3b.pdf-465-LOC101929694
Caption: response to symbionts, defense response to viruses, and transcription coregulator activity (Fig. 1C–F and **Supplementary Table S2**)  Click here for additional data file
Genes (35): ISOC2, NPAS3, IFNAR1, TICAM1, SNX11, C16orf46, AQP9, TLE5, EFHC1, RPL27A, PRKAG3, PRSS8, POLQ, ZSCAN31, OR2M4, LGSN, PRELP, TAS2R13, SAGE1, MOB2, OLFML2B, TUBB2A, WDR3, KPLCE, TM4SF1, KCNB2, CCDC17, DNASE1L2, GPR35, HPS5, RHOB, CDH16, SLC25A41, PFKP, LDLRAD3

Column: uxad037_suppl_supplementary_table_s1b-table_s3b.pdf-466-LOC102725408
Caption: response to symbionts, defense response to viruses, and transcription coregulator activity (Fig. 1C–F and **Supplementary Table S2**)  Click here for additional data file
Genes (27): PLEKHG7, RUNX1T1, GPATCH3, PHLDB3, CYP2C19, TTC23L, CSRNP3, SLIT2, TNFSF11, ZFP42, FAM227B, ACOT8, LGALSL, APOL3, LYSMD1, LPAR3, DAO, ELF5, KLHL6, GATM, TJP1, NEB, POP7, FRMD5, OPN5, TSPYL6, NSD1

Column: uxad037_suppl_supplementary_table_s1b-table_s3b.pdf-467-LIMK2
Caption: response to symbionts, defense response to viruses, and transcription coregulator activity (Fig. 1C–F and **Supplementary Table S2**)  Click here for additional data file
Genes (31): TONSL, PLCE1, CD74, KCNG2, SLC18A3, MRAP, C1GALT1C1L, NAA16, PGR, NEK1, ATXN2L, OSCP1, PSG11, HPS6, LAMTOR1, KCNJ15, CTU2, FOXD4, CHRNG, B3GNT6, FSCN3, FCER2, CEP43, OR51I1, AGTRAP, PCDHAC2, EIF3I, IRX1, RERGL, SLC49A3, FAM110C

Column: uxad037_suppl_supplementary_table_s1b-table_s3b.pdf-468-LOC81787
Caption: response to symbionts, defense response to viruses, and transcription coregulator activity (Fig. 1C–F and **Supplementary Table S2**)  Click here for additional data file
Genes (30): POLR2L, KLRD1, THRB, PEX6, FNDC11, UNC45B, CDC42BPB, H2AC14, ZNF266, NAPEPLD, GLT8D2, C1orf53, TSNAXIP1, PPDPFL, PLN, P2RX5, LPO, KCNJ6, GPLD1, CHRNA4, ZACN, HLA-DQA1, IFNA21, KRT33A, LRSAM1, S100A2, YIPF6, TEX36, MRPS5, NAT14

Column: uxad037_suppl_supplementary_table_s1b-table_s3b.pdf-469-LTC4S
Caption: response to symbionts, defense response to viruses, and transcription coregulator activity (Fig. 1C–F and **Supplementary Table S2**)  Click here for additional data file
Genes (35): PYHIN1, AQP5, ANGPTL8, C2CD4A, DUSP23, SPAG11A, GAP43, EIF4A2, AGFG1, APOH, MAB21L2, INSL4, TGIF1, RSPH14, MARK1, CABYR, CAMK1G, VGF, CD96, IDNK, HSPA4L, SEPTIN4, ANO1, GC, GSDMD, TMEM108, SLC34A1, LAMB4, MAGEA4, HPD, PGLYRP3, OSGEP, CELA3A, PYGM, SLC49A4

Column: uxad037_suppl_supplementary_table_s1b-table_s3b.pdf-470-ZMYM5
Caption: response to symbionts, defense response to viruses, and transcription coregulator activity (Fig. 1C–F and **Supplementary Table S2**)  Click here for additional data file
Genes (35): GABRR3, NCKAP5, RALB, ASS1, TRARG1, ABHD8, OR52D1, PRG4, GLS2, AGTPBP1, HOXA6, EPDR1, TNFRSF11B, ZP1, ICE1, SERPINB4, SLC5A7, EXD1, SBSN, OPRL1, SUSD1, KRABD1, IGSF5, LOC100507221, FBXO24, CCR4, SOST, TGM3, CCDC12, HOXD12, LTBR, ZNF221, POU4F3, ZC2HC1C, PSENEN

Column: uxad037_suppl_supplementary_table_s1b-table_s3b.pdf-471-PAX6
Caption: response to symbionts, defense response to viruses, and transcription coregulator activity (Fig. 1C–F and **Supplementary Table S2**)  Click here for additional data file
Genes (27): FERMT2, UNG, HMG20A, PDE1C, MTCH2, ARSK, NHP2, ADRA1B, MOSPD2, TEKT2, LRRC36, ARHGEF33, YBEY, VLDLR, LIN28B, GALNT18, RPS6KB2, CFAP100, ACVRL1, IPO7, ATP6V0B, KRT19, CXCR4, SVBP, KIAA2013, MEA1, CFAP91

Column: uxad037_suppl_supplementary_table_s1b-table_s3b.pdf-472-CDKL3
Caption: response to symbionts, defense response to viruses, and transcription coregulator activity (Fig. 1C–F and **Supplementary Table S2**)  Click here for additional data file
Genes (28): IL17D, H2AP, GPRC5B, KIAA1191, ABCC9, APLP1, IFNL2, ADAMTS16, TPBG, ARPC5, ZNF215, NRG4, PAQR5, GUCY2F, DSTN, SCGB2A1, DSG1, COL28A1, TDRD10, IYD, SERPINB10, FANK1, CALML5, PPEF1, CALY, CYP1B1, TDP1, NXNL2

Column: uxad037_suppl_supplementary_table_s1b-table_s3b.pdf-473-IRAK4
Caption: response to symbionts, defense response to viruses, and transcription coregulator activity (Fig. 1C–F and **Supplementary Table S2**)  Click here for additional data file
Genes (28): OSER1, ZNF19, WDR48, GPR32, GDPGP1, HOXB8, NOS3, GNAL, NR4A3, REC114, PSMD13, SVOPL, GRP, TMEM74B, CCDC148, DDX3Y, ABCC11, SLITRK3, TRA2A, ZBED4, CSN1S1, CAPG, BFSP1, RASGEF1C, IL20RB, PZP, COX4I2, MAL

Column: uxad037_suppl_supplementary_table_s1b-table_s3b.pdf-474-KLKB1
Caption: response to symbionts, defense response to viruses, and transcription coregulator activity (Fig. 1C–F and **Supplementary Table S2**)  Click here for additional data file
Genes (33): CYTH1, H2AC4, MUC16, CDK5RAP1, ADARB2, AKR1D1, PCDHB5, BEND4, PIGM, CMKLR2, PNLDC1, INKA1, PGLYRP2, DIRAS1, ID4, MUSK, ANK3, KNG1, RPS6KA6, MBD3L1, ZNF296, ISL2, CDCA2, EXOSC6, BTC, MAGEC1, DLL4, SLC35B1, PHACTR2, CDCP1, KRT40, ZFY, TTYH2

Column: uxad037_suppl_supplementary_table_s1b-table_s3b.pdf-475-IL17A
Caption: response to symbionts, defense response to viruses, and transcription coregulator activity (Fig. 1C–F and **Supplementary Table S2**)  Click here for additional data file
Genes (31): ADAD1, SIRAL2, CST5, ZNF606, MAK, SLITRK6, MRPS26, EDNRA, CENPV, PHLPP1, SLC25A27, SLCO1B3, PTGES3L, ATP8A2, LRRC57, ZNF547, FASTKD5, CEP85, CRHBP, CR1, SERTM1, H4C5, CREG2, GABRB1, TLN2, CCDC38, IGLL1, OGDHL, UCN3, FOXQ1, CASP14

Column: uxad037_suppl_supplementary_table_s1b-table_s3b.pdf-476-TTC5
Caption: response to symbionts, defense response to viruses, and transcription coregulator activity (Fig. 1C–F and **Supplementary Table S2**)  Click here for additional data file
Genes (32): C1QTNF7, ZC3H7A, CRYGB, DHODH, NPPB, DPYSL2, SSR3, GLTPD2, RCE1, TAS2R9, MYH4, GCSAML, ETV3, CEP57L1, AOAH, KRT14, CYP4F3, DPH7, TLCD3A, FERD3L, HK3, SYPL2, ART4, KRTAP13-1, GLI4, MYRIP, ABO, KRT10, MXRA5, BRD7, ZNF713, MEIG1

Column: uxad037_suppl_supplementary_table_s1b-table_s3b.pdf-477-GHET1
Caption: response to symbionts, defense response to viruses, and transcription coregulator activity (Fig. 1C–F and **Supplementary Table S2**)  Click here for additional data file
Genes (31): CYP7A1, TEX13A, TMSB15B, SNAP25, NPM3, C22orf42, IFNA17, ACTRT3, CCL4, THPO, PIP, TNFRSF19, HAL, MCMDC2, CIB4, MYBPC1, RAB11FIP2, CWC27, MYH3, PHYHIP, FBXO2, NXPE1, SLC39A1, PKP1, NPTX1, GRIA3, CNGA4, MPEG1, GALNT8, WIF1, P2RY6

Column: uxad037_suppl_supplementary_table_s1b-table_s3b.pdf-478-LOC101928813
Caption: response to symbionts, defense response to viruses, and transcription coregulator activity (Fig. 1C–F and **Supplementary Table S2**)  Click here for additional data file
Genes (32): SOX17, DNAL1, SENP5, CSH1, GLTP, PDHA1, ANGPTL1, OR3A1, TBC1D21, TFAP2E, DTWD2, METRNL, MUC5B, NLRC5, SMIM17, POU6F2, IL4I1, C17orf67, GCM2, TMEM207, LHX8, NEU1, COMMD9, SUSD2, PPP1R3B, FGF14, MED8, ARB2A, ATRX, TTLL10, USP5, DNAJA4

Column: uxad037_suppl_supplementary_table_s1b-table_s3b.pdf-479-MPPED2
Caption: response to symbionts, defense response to viruses, and transcription coregulator activity (Fig. 1C–F and **Supplementary Table S2**)  Click here for additional data file
Genes (31): HTR1E, CACNG2, ZC2HC1B, EDIL3, FAM20C, PANX3, NCAPG2, KPNB1, SPINK7, IGSF1, GNAI1, MLNR, CLTA, GLIS1, KBTBD2, CPLX2, CRELD1, HLCS, PHACTR3, PUM1, SLC9A3, TSPAN15, CKB, OR51M1, POU2F3, THSD7B, ABCB9, GPR158, DPYSL3, SLC5A11, CFHR2

Column: uxad037_suppl_supplementary_table_s1b-table_s3b.pdf-480-RAD23B
Caption: response to symbionts, defense response to viruses, and transcription coregulator activity (Fig. 1C–F and **Supplementary Table S2**)  Click here for additional data file
Genes (31): FGGY, PAX4, RPL12, COBL, KRTAP4-7, AKNAD1, ZNF777, ZMAT4, TCAF1, STAC3, NAP1L1, LIPC, SGCG, DNAJB11, TDRD5, EHBP1, ZNF551, GDF9, LST1, CLTRN, ITK, C3orf52, ZSCAN22, SCN10A, TMCC2, NPFFR1, OR2B6, SOFU1, RPS6KL1, AGPAT3, CRTAC1

Column: uxad037_suppl_supplementary_table_s1b-table_s3b.pdf-481-ZNF425
Caption: response to symbionts, defense response to viruses, and transcription coregulator activity (Fig. 1C–F and **Supplementary Table S2**)  Click here for additional data file
Genes (28): UFSP2, CDH5, SCGB1D2, ADGRA1, TRIM17, CMAS, TMEM98, MRPL37, PPP1R14D, DNAJC1, ATF6B, CTCFL, STRIP2, RPL7L1, LRCH2, ASGR2, KLHL10, TMEM63C, OR52A1, CCDC80, ACKR1, CLPB, DNAJB7, CNDP2, GPATCH4, ITGA7, MID1, SNCB

Column: uxad037_suppl_supplementary_table_s1b-table_s3b.pdf-482-BBS5
Caption: response to symbionts, defense response to viruses, and transcription coregulator activity (Fig. 1C–F and **Supplementary Table S2**)  Click here for additional data file
Genes (28): PPP3R1, CNTN4, MCRS1, CLEC3A, FAM24A, DDX10, SERPINB7, LDLR, ZNHIT6, APOA1, ABCB8, DSP, NUDT16, CDH11, XKR4, PCDHGB7, PGS1, RSRC1, TREML4, MEI1, SOX5, KRTAP4-2, HSPB7, HOXD1, ACOX2, SNX20, GPRC5A, MTTP

Column: uxad037_suppl_supplementary_table_s1b-table_s3b.pdf-483-AGBL4
Caption: response to symbionts, defense response to viruses, and transcription coregulator activity (Fig. 1C–F and **Supplementary Table S2**)  Click here for additional data file
Genes (26): CCDC78, PRSS54, MAGEA12, C3orf22, ITGB1BP2, PAPOLB, ANGPTL7, PLA2G2E, DOP1A, STH, ASZ1, ZNF415, NCOA4, KCNRG, ZNF473, NAA15, RNF186, EFL1, RUNX2, ZNF543, GRIK3, ISLR2, ADAM20, SMIM31, PIERCE1, PTH

Column: uxad037_suppl_supplementary_table_s1b-table_s3b.pdf-484-ITFG2
Caption: response to symbionts, defense response to viruses, and transcription coregulator activity (Fig. 1C–F and **Supplementary Table S2**)  Click here for additional data file
Genes (35): RGS20, ZNF132, BMP2, NENF, KCNE4, CCDC122, ODF4, CAV3, SULT1C4, ZSCAN10, GPR63, PCDHGA4, INSL3, ACTG2, CRYGS, PIGU, DKK1, LRRC19, ARMC12, NINL, RNASE1, ZKSCAN5, LIPG, FARP2, SHISA8, NHSL1, NEBL, UTS2B, SEMA3D, OXT, GMNC, C11orf42, RNF149, ADGB, DLC1

Column: uxad037_suppl_supplementary_table_s1b-table_s3b.pdf-485-WNT5A
Caption: response to symbionts, defense response to viruses, and transcription coregulator activity (Fig. 1C–F and **Supplementary Table S2**)  Click here for additional data file
Genes (32): UQCC1, CHST12, MYO6, RNF39, UBE2L3, GABRG3, ANKRD39, MUC2, PPM1A, THBS4, MEGF9, FBXW9, PNLIPRP3, GP2, ROBO2, ATP13A5, BCL11A, RANBP3L, ROR2, TSPAN11, TBX20, OPTN, SEC16B, PRDM4, WHAMM, WDCP, PTH2R, TRAM1L1, NDP, NAA25, IL1RAPL1, RTKN

Column: uxad037_suppl_supplementary_table_s1b-table_s3b.pdf-486-LOC101929741
Caption: response to symbionts, defense response to viruses, and transcription coregulator activity (Fig. 1C–F and **Supplementary Table S2**)  Click here for additional data file
Genes (29): CYP27C1, MRO, CHL1, TRMT44, GPX5, C11orf68, YIF1B, CTXN3, SLC39A11, ARL14, WDR17, COMMD9, NPAS4, GFPT2, EIF1B, H4C1, MGAM2, CIMIP1, SHANK3, SYTL5, KLHL13, PIK3R1, AGR3, ZDHHC4, SCRN2, RNF187, RASL12, SERPINA5, USP14

Column: uxad037_suppl_supplementary_table_s1b-table_s3b.pdf-487-CDKN1A
Caption: response to symbionts, defense response to viruses, and transcription coregulator activity (Fig. 1C–F and **Supplementary Table S2**)  Click here for additional data file
Genes (30): UBAC1, MIA3, PTPRM, FGB, MS4A8, VKORC1L1, LIF, TXLNG, GASK1A, SCYL3, TTC4, OR8D2, VANGL2, GEM, RAB40AL, SRRD, CRYGN, CA3, KIAA1549, STYXL1, TTLL7, DKK4, PARP3, PRKG1, MANBA, UTP14A, GALP, ZC3H10, GRM1, CALCOCO2

Column: uxad037_suppl_supplementary_table_s1b-table_s3b.pdf-488-FRS3
Caption: response to symbionts, defense response to viruses, and transcription coregulator activity (Fig. 1C–F and **Supplementary Table S2**)  Click here for additional data file
Genes (29): ZNF718, DNAAF8, FHL5, SPIDR, KRT75, TMEM176B, SEC14L3, NEUROG3, PRB3, TECTB, CYB561, CHRND, RBM46, GPAT2, NUP133, EIF2B3, SLC5A1, CUEDC1, RBMX2, MYO10, CATSPERG, ZNF749, TNN, CLUL1, UMOD, HAO1, OIT3, DDHD2, PDZD8

Column: uxad037_suppl_supplementary_table_s1b-table_s3b.pdf-489-STC2
Caption: response to symbionts, defense response to viruses, and transcription coregulator activity (Fig. 1C–F and **Supplementary Table S2**)  Click here for additional data file
Genes (33): KRT84, STPG1, OPRD1, CD5L, CELA3B, PTH1R, SLC24A4, PGBD5, MYOM1, CAMSAP1, TOP3B, CCL26, NEDD4L, LCN12, RGL3, TAS2R5, SMARCB1, NLRP4, PENK, S1PR1, C8orf34, FCHSD1, SETD2, OR12D2, ABHD16B, NLRP9, TIMP1, FRMD6, TNS4, EPHA5, HOMER1, NT5C2, HOXC5

Column: uxad037_suppl_supplementary_table_s1b-table_s3b.pdf-490-CSGALNACT1
Caption: response to symbionts, defense response to viruses, and transcription coregulator activity (Fig. 1C–F and **Supplementary Table S2**)  Click here for additional data file
Genes (29): IVL, RPRM, RAB26, GPR22, REC8, SORCS3, SLC6A5, IDO2, NKD1, MPG, HAS3, IPO8, PTH2, ZPBP, ATMIN, ZBTB25, SIX6, LRIT1, LIAT1, ZC3HC1, DENND2B, CLTCL1, H2AC16, GSTA4, FGR, SSBP4, EPYC, PHF3, ADRB3

Column: uxad037_suppl_supplementary_table_s1b-table_s3b.pdf-491-MCHR2
Caption: response to symbionts, defense response to viruses, and transcription coregulator activity (Fig. 1C–F and **Supplementary Table S2**)  Click here for additional data file
Genes (30): PROX2, GPR52, REG1A, HYDIN, TERB1, CCDC91, FNBP4, PDZD9, SLC37A2, CHCT1, TMEM145, SAXO4, MTRF1L, TMCC3, SARM1, PPP4R1, HBD, SLC7A10, SMIM24, SYP, KIRREL3, LTA, EVI5, AGBL5, STARD10, EXOSC4, LURAP1L, DIRAS3, ARSI, CDH8

Column: uxad037_suppl_supplementary_table_s1b-table_s3b.pdf-492-CENPO
Caption: response to symbionts, defense response to viruses, and transcription coregulator activity (Fig. 1C–F and **Supplementary Table S2**)  Click here for additional data file
Genes (29): CDH26, PPY, TRPC6, DDC, LRRC1, SERPINA2, CCDC87, KLHDC8B, TINAG, SPTSSB, PTPN21, TMEM200C, SLC7A13, RTN4RL2, PAICS, CHMP1A, TNFRSF10B, CLC, RBM12, MGARP, IL11, SEH1L, SDE2, MUC13, H2BC5, BECN1, BSPRY, EPS8L3, SFRP2

Column: uxad037_suppl_supplementary_table_s4-table_s7b.pdf-10-EZH2; uxad037_suppl_supplementary_table_s4-table_s7b.pdf-12-DUSP5; uxad037_suppl_supplementary_table_s4-table_s7b.pdf-13-HIST1H4H; uxad037_suppl_supplementary_table_s4-table_s7b.pdf-14-MS4A4A; uxad037_suppl_supplementary_table_s4-table_s7b.pdf-15-C3AR1; and 1 more
Caption: cells (DCs) were larger compared with normal controls (P < 0.05) (Fig. 7A–C and **Supplementary Table S4**)  Click here for additional data file
Genes (10): H4C8, PARP3, C1QB, ELAVL1, EZH2, IGF1R, DUSP5, C3AR1, C2, MS4A4A

Column: uxad037_suppl_supplementary_table_s4-table_s7b.pdf-11-IGF1R
Caption: cells (DCs) were larger compared with normal controls (P < 0.05) (Fig. 7A–C and **Supplementary Table S4**)  Click here for additional data file
Genes (8): ELAVL1, C2, C3AR1, DUSP5, MS4A4A, H4C8, C1QB, PARP3

Column: uxad037_suppl_supplementary_table_s1a.pdf-0-EPSTI1
Caption: the pSS group compared with the control group, which are shown in Fig. 1A, **Supplementary Table S1**  Click here for additional data file
Genes (39): IFIT2, PARP10, RTP4, LY6E, STAT2, IFI35, ZBP1, MX1, IFI44L, IFIT3, HERC6, IFIT1, ISG15, PARP14, HELZ2, EIF2AK2, OAS3, REC8, IFI44, IRF7, LAP3, XAF1, DHX58, BST2, OAS1, STAT1, OASL, HERC5, PARP12, IFI27, SCO2, SERPING1, SAMD9L, DDX60, OAS2, TRIM22, IFITM3, RSAD2, PARP9

Column: uxad037_suppl_supplementary_table_s1a.pdf-1-IFIH1
Caption: the pSS group compared with the control group, which are shown in Fig. 1A, **Supplementary Table S1**  Click here for additional data file
Genes (35): FBXO6, IFI16, CMPK2, UBE2L6, BATF2, PSME2, TOR1B, TNFSF13B, RIGI, GBP5, IRF9, TAP2, MT2A, SHFL, MT1G, CEACAM1, SHISA5, MT1A, HES4, TENT5A, GBP1, GCH1, BLVRA, LAMP3, CMTR1, TDRD7, PHF11, LMO2, MX2, FEZ1, IFIT5, SPATS2L, SCARB2, DDX60L, USP18

Column: uxad037_suppl_supplementary_table_s1a.pdf-2-TNFSF10
Caption: the pSS group compared with the control group, which are shown in Fig. 1A, **Supplementary Table S1**  Click here for additional data file
Genes (37): CHMP5, TRIM38, IFITM1, TRIM5, TNFAIP6, MS4A4A, NDRG3, SP100, ATF3, CASP1, DRAP1, ANKFY1, VAMP5, ISG20, MAD2L1BP, LYSMD2, FBLN2, TAP1, C14orf132, ADAR, PLSCR1, DUSP5, IFI6, PCK2, EIF3L, CIMAP1B, SAMD9, OTOF, ETV7, UNC93B1, SP110, CCR1, CCL8, HSH2D, MOV10, GBP4, NUB1

Column: uxad037_suppl_supplementary_table_s1a.pdf-3-TRIM6
Caption: the pSS group compared with the control group, which are shown in Fig. 1A, **Supplementary Table S1**  Click here for additional data file
Genes (33): UBR3, RABGAP1L, TRIM14, TLR7, RPN1, DSC1, H4C8, PPM1F, LGALS3BP, TTC21A, DHRS9, HLA-DRB4, TMEM140, RHBDF2, SESTD1, TIMM10, ABI2, EGLN2, CTSL, GRAMD1B, NUDT5, KAT8, IL1RN, EPB41L3, TMEM62, OR52K2, FAM168B, TPRG1L, TBL1X, PML, TRIM21, EIF4B, TXNDC12

Column: uxad037_suppl_supplementary_table_s1a.pdf-4-EEF2
Caption: the pSS group compared with the control group, which are shown in Fig. 1A, **Supplementary Table S1**  Click here for additional data file
Genes (37): VRK2, SYNE3, PARP3, SAT1, NEXN, SIGLEC1, ACOT9, TRIM69, ZNF329, GATM, TMSB10, RNF213, CCNY, SP140, MYD88, TMEM268, ZCCHC2, CCL2, RAB5B, SIN3A, SAMD4A, RRAS, PATL2, CAPN2, SRBD1, SCAP, TBC1D14, IMPA2, GALM, CXCL10, TRIM56, DTX3L, FBL, RAPGEF6, C3AR1, SMOC1, ACP6

Column: uxad037_suppl_supplementary_table_s1a.pdf-5-NDC80
Caption: the pSS group compared with the control group, which are shown in Fig. 1A, **Supplementary Table S1**  Click here for additional data file
Genes (35): CERK, GBP2, DOK4, DNAJB1, PDZD4, KPTN, TMOD2, NCR3, RPS6KA5, COQ8A, EEF1G, PCBP2, ZNF219, LHFPL2, RAB11FIP4, AIM2, PAQR8, TMEM123, BANP, MBP, CABIN1, PRKDC, FGF9, SLC16A10, RFLNB, TRAFD1, ZNF395, SLFN12, RFX2, SHD, SOCS1, MICB, PEX5, MAFB, BTN3A3

Column: uxad037_suppl_supplementary_table_s1a.pdf-6-KIAA1958
Caption: the pSS group compared with the control group, which are shown in Fig. 1A, **Supplementary Table S1**  Click here for additional data file
Genes (36): GADD45B, APOBEC3A, PRAG1, RAB24, TMEM60, PANK2, BRI3BP, DHRS3, TAGLN2, PAFAH2, PTP4A1, C2, ANKRD22, C1GALT1, NARF, ALDOC, CD38, FAM156B, NPC2, SLC25A6, FRMD3, KLHDC8B, FCGR1A, EIF3D, EMC9, MEF2D, ATP1B3, TP53INP2, VIRMA, MYOM2, MYOF, WASHC3, UBQLNL, ADAP2, SRRM1, CYSLTR1

Column: uxad037_suppl_supplementary_table_s1a.pdf-7-LOC729679
Caption: the pSS group compared with the control group, which are shown in Fig. 1A, **Supplementary Table S1**  Click here for additional data file
Genes (34): RTCA, CYB5R1, RPS3, ZNF746, IFI30, ZFYVE26, RNF31, CARD16, MPZL1, FGD2, ETNK1, SEPTIN4, DYNLT1, SLFN11, GLS, PSME1, MAP3K4, KYNU, THOC5, EZH2, C8orf33, MED28, SLC6A12, TCEAL3, LGTN, ANXA7, JUP, ABCA1, PITPNC1, RBCK1, RPL22, MAP7, IMPDH2, SERPINF1

Column: uxad037_suppl_supplementary_table_s1a.pdf-8-PATL1
Caption: the pSS group compared with the control group, which are shown in Fig. 1A, **Supplementary Table S1**  Click here for additional data file
Genes (29): COLQ, TOR1A, CD86, DDIT4, TASL, TST, SRF, ENKD1, H3C4, IMPDH1, XRN1, CAPN5, TYMS, CIRSR, TTLL4, FANCL, GPR162, FAM8A1, ARHGAP23, SLC29A2, SYTL2, TOP2A, HESX1, TKTL1, RPS6KA1, TMEM8B, UHRF1, PTOV1, HEXD

Column: uxad037_suppl_supplementary_table_s1a.pdf-9-QARS
Caption: the pSS group compared with the control group, which are shown in Fig. 1A, **Supplementary Table S1**  Click here for additional data file
Genes (32): PAGR1, GRK6, C1orf35, POMP, ACKR3, CDRT4, MS4A14, RAB36, MYOF, SAP30, WBP1L, ZSCAN16, PLXNB2, ELOVL4, RPS2, MELK, BTN3A1, CDK9, RMI2, AGPS, CD68, PRPF40A, UBA7, FEM1A, PARP11, EPHB2, CHERP, NCOA7, MATK, ICAM3, EEIG1, GORASP1

Column: uxad037_suppl_supplementary_table_s1a.pdf-10-LOC641922
Caption: the pSS group compared with the control group, which are shown in Fig. 1A, **Supplementary Table S1**  Click here for additional data file
Genes (30): GPBAR1, RPL13A, TCTN1, CHMP7, JAK2, UBE2I, ZNFX1, SRPK3, NBN, SENP5, GMEB2, RGS12, C1QB, MTMR11, GID8, PHF13, FGL2, PHPT1, GTF3C6, GCNT1, HLA-DRA, FOXJ2, APOL2, HLA-F, IGF2R, SPNS2, CYB561D1, NAGK, C18orf21, HTATIP2

Column: uxad037_suppl_supplementary_table_s1a.pdf-11-MLKL
Caption: the pSS group compared with the control group, which are shown in Fig. 1A, **Supplementary Table S1**  Click here for additional data file
Genes (30): RASD1, HTRA1, FFAR2, IL15, EXOC3L1, C4orf33, COXFA4L3, HK3, RPL4, GFOD2, KRT86, SELENOM, FRMD8, KLHDC3, PIK3AP1, SLC9D1, IL27, PHF20, ALKBH7, LGALS8, SLC27A3, TMEM204, PFN2, SSH2, RXRA, HDAC7, BTG3, CASC3, UBR3, ZNG1E
